Paper: PMC12595411 (part 5 of 5)
Source: Rummagene, which extracts columns of genes from supplementary tables. Genes are given as human symbols even where the study used another organism, and not in the table's order.

Column: pnas.2510060122.sd11.xlsx-Perivascular_DEG-human_gene
Genes (989): SLC61A1, SYPL1, KLK8, WNT5B, LIMS2, SLF2, RALY, MAF, ACOT2, SORCS2, SQSTM1, PAPLN, RAP2A, RPS10, ADAM12, MMP16, MAF1, TSPO, ZFPM1, MOCS1, SOD2, SYNM, MTHFD2, SUSD2, ABCC9, SOD3, ARHGEF25, TMEM132E, EZR, CSRP1, INTS6, DPP6, POSTN, PRDM1, TNFRSF12A, COL4A1, ITIH5, AFF3, HSPA12A, TCIRG1, PCSK7, HAS2, NFIB, SESN1, TNFSF12, TCEAL3, ACTG1, C1QTNF1, MT1X, VIPR1, TRIP13, ACSS3, PTHLH, ENTPD1, BST2, SLC22A17, ARC, ADAMTS7, CRELD1, ENTPD7, HOXA5, S100A1, PNPLA2, ITGA7, TIMM9, BTBD3, EML1, TAGLN, NOX4, COL1A1, PLBD2, RASSF2, GRIA4, TRPC4, GPRC5C, CAMK2G, BRSK2, GKAP1, CLDND1, GMDS, SCGB1D2, LRRC8A, NEIL3, JCHAIN, ID3, ZNF358, RCAN2, ANKRD13B, TUBB2B, SPRYD3, SMIM12, CEBPB, LEF1, JUND, CLU, SGK1, CALHM2, ANGPTL4, MAFF, RBPMS2, ATP8A1, ANXA3, ENO2, USP2, BMP3, FREM2, SMIM3, CD63, TXN, STAT6, SRF, C1S, ADAMTS1, PPT2, LAMC3, CACHD1, TRIM73, EFHD1, FZD4, BID, CCDC107, MICAL1, ECHDC2, RCC2, RAI2, TMEM109, NECAB3, CDH11, ARMCX2, NOL3, S100A16, LRRC75A, ITGB8, CDC42EP4, LIF, SSTR2, SDC3, RIPK1, CASQ2, HMGA1, B2M, FSTL1, MIS18BP1, TACC1, COLEC12, PXYLP1, TUBG2, CNBP, YPEL3, TNFAIP6, CTSF, SMTN, PBXIP1, RELA, MAPRE2, F2R, TSPAN5, FSCN1, UNC45A, PLA2R1, HTATIP2, JADE3, H2AJ, C12orf57, SRPX2, ANAPC16, TMUB1, PTK7, PROCR, CLMN, TPM4, SERPINE1, SLC25A4, FKBP11, CPE, MT1G, ESAM, TSC22D3, AKAP1, TMOD1, TIMP3, ZNF704, DSP, TPPP3, KCTD12, RUNX1T1, DNAH14, PSD, MOXD1, LDOC1, CYB5R1, SLC25A44, GPN2, OLFML3, OXCT1, GALNT10, PTPN5, PLAGL1, TCF15, DDIT3, HSPB8, COL8A1, RAB24, PGF, EGR2, PPP1R11, KIAA0753, CXCL2, TTL, FXYD6, MELK, CXCL14, CCDC3, TPM2, PDGFRA, KAT8, NRIP2, ZC3H4, RAI14, PTPRE, EPHX1, SDK2, LSP1, TMEM38B, PRSS12, PIM1, LRP10, SFRP4, EVA1C, HSPH1, G0S2, OGN, COL5A2, NAPA, ANO4, FXYD1, ACTA2, LGI4, UPP1, S100A4, ACP5, MT-ND6, PPP6C, ELK3, IKZF4, MBOAT2, ZNF608, SPSB3, DTX1, MRGPRF, FHL2, ACE2, GPAT2, SORBS2, COTL1, ATP9A, ACTG2, CNR1, LMOD1, SHISA5, FBXL3, PSMB8, KLF9, OSMR, EPHB6, RNF5, SLFN5, LY6E, CD9, MCOLN1, PRR13, SRM, SULF1, SNED1, ADORA2A, ZNF462, JUP, ESYT2, GJA4, NTRK2, BCAM, RHOU, HIF3A, IRF7, MUSTN1, FLT1, NHSL2, SOX13, SELENBP1, PTPRK, NRN1, CIMAP1B, CXCL12, IL6R, SAPCD1, FBXL22, CHST1, MAGI1, APBB1, PPP5C, PRLR, DACT1, LONRF2, DLK1, FDFT1, GPM6B, PTGIR, LRRN1, NTM, MAPKAPK2, EHD2, GPRC5A, VPS13D, S100A3, SBNO2, RNASE4, TMEM176A, NPNT, ARHGAP28, CPM, GRAMD2B, ANGPTL2, BSDC1, PPP1R3C, GLI1, NRGN, DBNDD2, ABR, CLMP, FAT1, CEP78, JUN, TNC, TSPYL2, PPP1R14A, CDIPT, NTF3, BHMT2, RXFP1, RPS11, TMEM158, RCL1, GLIS3, JAZF1, EGR1, MCM6, COX4I2, COL3A1, CACNA1H, SLC35F6, PLS3, NDRG2, TMEM115, KCNMB1, CAVIN2, CDH2, ZBTB16, DUSP1, SLC2A4, DIAPH2, B4GALT1, CD248, TOM1, SMTNL2, EFNB2, AEBP1, KCNAB1, DAPK1, HIPK2, CXCL10, APOLD1, DSEL, CENPN, SOCS3, PTPRD, SYNJ2, DUSP18, HIGD1B, STARD10, CASTOR2, CRIM1, HOXA6, TMEM120A, PLEKHG1, SORBS1, ADAM22, LPP, KANK4, FBLN1, RYBP, MXRA7, PPP1CB, FAM81A, SUN2, TFPI2, VTN, KCNK3, MMP17, FGF7, JUNB, MYO1D, TNS1, TRAF3, IGF1, HACD1, ARHGEF10L, COL1A2, ACADVL, SNTA1, NET1, PLN, ST6GAL2, DDX18, PLOD1, SLMAP, DXO, DAZAP2, CBLN1, CD151, MAPK12, WASHC1, DHPS, C11orf96, COL6A1, TOB1, METTL1, HOMER1, C14orf132, VIT, PDK4, NT5E, FHL1, CD47, TWIST2, CFL2, MKNK2, LHFPL2, NPY1R, GAS6, MYH11, PRELP, MYH10, TMT1A, FBN2, CNPPD1, DYSF, NAALADL2, HSPA6, FRMD6, IL33, NFKBIZ, TMEM129, NPW, SVIP, H1-0, BCHE, MYO1E, FGD6, CORO1B, PTN, GXYLT2, MSRB3, RORB, CCBE1, SLC24A3, CD24, RASGEF1A, EDNRB, CD40, DES, PDE4A, GREB1, SNTB1, CRABP2, TBC1D1, BGLAP, GSTT2B, ADAMTS10, FKBP2, TCTA, ZNF93, ALDH1A2, SF3A2, PTPRS, DENND3, FHL5, F10, TMEM205, UBA2, BCKDHA, COMTD1, HOXD10, GSTM2, RHOC, EIF6, MCOLN3, PTCH1, PGM5, SLC5A3, FXYD5, EMILIN1, BAHCC1, ISYNA1, CLSTN2, CCDC68, FN1, FADS3, HIVEP3, TINAGL1, RFX2, DMPK, TM2D2, WDR1, ELN, XAF1, TRIL, RHBDF1, HAGH, HSPB6, NR1H2, DIO2, SORD, GREM2, LGALS3BP, FLRT2, CBX7, GSE1, CNN2, ATG16L2, ASPN, ACTB, RNF122, COL16A1, TRAF5, PBX1, TMEM150A, GLI3, CYB5R3, SLC15A3, COX17, IFITM1, GDF7, JADE1, SELENOM, CCNH, EPAS1, IGFBP5, STEAP4, MMP11, FARP1, CDKN1B, STAMBPL1, S100A10, TUBB3, KIF22, TM4SF1, CNTNAP1, MFGE8, KCNJ8, NR1D1, TWIST1, SRGN, BCL6, KAT5, MFAP4, RERG, MPDU1, GEN1, MARCKS, MOB2, FRY, MT2A, DNM1, NFKBIA, RHOB, CENPH, ECM1, CCDC171, TMEM176B, TCEA3, NXN, TGFBR3, DUSP14, KLF2, SLC38A1, RARRES2, GJA1, SVEP1, GDI1, TSC22D1, TTLL7, SESN3, KCND3, AFF2, AMER1, CELF2, SSBP2, DCLK1, PCDH9, DYRK3, TPPP, CENPP, SEMA4B, SCGB2A1, PEMT, CCND2, PTGFRN, IGFBP4, VAMP2, TRNP1, CALCOCO1, SGCE, TLN2, KIF21A, EFCAB11, IL1R1, POMGNT2, FLNB, ZNF423, MYH9, SHC2, MT1A, WNT2, ARL17A, FKBP8, LDAF1, MME, PLP2, ITGA9, RGS2, TET3, FSTL3, MSX1, UBTD2, RUNX2, ODAD3, LSAMP, CLIC4, CITED2, EMP1, AGPAT2, CST3, LGALS3, LOXL2, PACSIN2, INHBA, AVPR1A, MT1M, DDIT4, ELL2, CAMK4, ALDOA, P2RY14, BLOC1S1, DGKG, COL7A1, FBLN2, RTN4R, MNMIP1, APBA1, NHERF1, LOXL1, MRC2, ANGPTL1, AOC3, ST6GALNAC3, NGDN, ALDH2, MGLL, LDB3, COL6A3, CSPG4, LDLRAD4, CNN1, LRRC10B, CHMP4B, MAMDC2, NNMT, SERPING1, TLE2, NUPR1, GSN, FOXM1, UNC5B, NR2C2AP, SPEF2, TMEM200A, CDCA7, KCNN2, DUSP7, MEST, PEG3, THBS2, FMOD, SUSD5, SAMHD1, LDB2, BCL2L1, SLC16A12, VANGL1, ENPP2, ABRACL, ZFP36, EHBP1L1, WBP2, CRIP2, MMD, RGCC, ZNF469, NPTXR, HBEGF, HSF1, TGFB1I1, TNS2, ERRFI1, ENTPD2, TP53INP1, NR1H3, PCIF1, N4BP2L1, UBASH3B, AKAP12, SLC10A3, WNT4, CLEC3B, SPON1, SFRP1, MAP2K3, DTX3, FBLIM1, EGR3, VSIR, XAB2, CBLN4, PLCB1, KALRN, ANG, SURF1, FZD2, ADD3, PRKG1, C1RL, CHST11, DAB2, SERINC1, RGMA, DNAJC6, XYLT1, E2F3, PCDH18, CRISPLD2, ARRDC2, SLC44A2, TMEFF1, WFDC2, ANKRD44, FBN1, SPARCL1, MYBBP1A, TNFRSF19, RPL23, DSTN, CLIP3, CABIN1, OLFM2, TMEM204, SEMA4A, MT-ATP8, PHF1, TTYH1, MAT2A, FGD1, TMEM47, MVP, ADIRF, VGLL3, TMEM51, LAMA2, TRIP10, RASAL2, MAPK3, PCDH1, C8orf88, GPX3, ADAMTS19, CDKN1C, KIF6, TRABD2B, THRB, PREX2, BAIAP2, TENM3, SLC40A1, SPAG5, SMOX, KLHL24, PLAT, KLC2, ARK2C, ZMAT3, MAOA, NBL1, REM1, DHRS4, SDR39U1, MRPS18B, SPACA6, CCDC122, SLX4IP, ALDH1B1, CSF1, MT1E, MYL9, NRTN, MT-ND4L, S1PR2, CENPT, PIP5K1B, RAD51B, RRAD, PIEZO2, GPSM2, FAP, SHCBP1, KRT19, IFI35, MFAP2, S100A6, GNLY, HES4, NETO2, MYOM1, CDKN1A, COL5A1, CTSH, PCSK1N, PER1, SLC7A8, IRF2BPL, NUDT4, SYNGR2, CIT, NREP, NEXN, ARL4C, CEBPD, SLC10A6, ARVCF, NR2F1, CDK18, BRD1, AMIGO2, MYLK, PTGES3L, PSMB10, RAMP3, NUP62CL, WNT5A, SNCG, LIMK1, LPAR1, FPGS, DMD, IER2, CD74, MEX3A, CREB3L1, INCENP, SPECC1, PAPPA, SMARCD3, COL4A5, PTGR1, TDRD3, SGCA, FADS1, SORT1, CISD3, HSPB7, CLDN3, JMJD8, ABAT, ENPEP, RASL11A, PLPP3, ISG15, SLC7A2, MIF4GD, NINJ1, CPXM1, POC1B, SIGIRR, TMBIM1, TCEAL1, INF2, CACNA1D, SLC8B1, NALF1, IGF2R, H1-10, LIFR, NTN4, CAMK2A, RPGRIP1L, ABTB1, ARHGAP6, TNFRSF1A, FLNA, STMN1, RERGL, GADD45B, FOS, FRZB, TPRG1, GRAMD1B, KCNE4, TMEM132C, DCXR, PLEKHO1, PDE3A, WNT6, EPHA4, SYNPO, CYB5D1, MDK, ITGA4, HTRA1, FKBP5, LSMEM1, MXI1, ATXN1, GPR4, CCDC74B, ZNF66, CSRP2, H1-2, CD58, KLHDC10, RASGRP2, FBXO32, MXRA5, ARHGAP20, PLTP, IGFBP6, PDE4DIP, SLC25A25, TCP11L2, TMEM86A, TPM1, RRS1, RGL3, ENC1, ROBO1, ADAMTS2, NID2, NPAS3, TNFAIP2, DPYD, RRN3, BRIP1, EMD, HSPB2, TET1, HRH2, CHRD, LTBP2, MAP1B, PTP4A3, EFHB, GLUL, SPEG, PNRC1, PEAK1, PLCE1, LURAP1L, RBPMS, GRINA, SH3BP1, A4GALT, CSDC2, PRKAR2B, PELI1, WT1, BCAT1, PDLIM5, SEZ6L2, GPR20, PDLIM3, NCAPD2
